Paper: PMC4404599
Gene lists read by software from the paper's tables and supplementary files (Rummagene). Names were converted to human gene symbols, whatever the organism studied; row order is not kept.

Column: 12864_2015_Article_1538.nxml--Unnamed_0
Caption: recognition. This is also evident when extracting the top 30 most upregulated genes (Table **2**)  Up-regulated genes in SBV or SBVdelNSs infected cellsSymbolSBVRSAD2ISG15IFIH1/MDA5GBP5OAS1IFIT2IFI27ZBP1GBP4VCAM1OAS2IFIT3MX1XAF1CCL5RTP4GBP1GBP2LGALS9USP18CMPK2UBA7DDX58CXCL2CYP2J2IFI6MCHR1IFIT1HERC6BATF2GNALRPS3A
Genes (31): MX1, IFIT3, CYP2J2, IFIT2, ZBP1, RSAD2, HERC6, GBP1, OAS1, IFIT1, CCL5, IFI27, ISG15, UBA7, GBP4, GBP5, CXCL2, USP18, RPS3A, CMPK2, RIGI, LGALS9, GBP2, VCAM1, MCHR1, XAF1, BATF2, IFI6, RTP4, OAS2, GNAL
